Source: Rummagene, which extracts columns of genes from supplementary tables. Genes are given as human symbols even where the study used another organism, and not in the table's order.

Genes (163): APBB1, CHD3, SALL1, CHD6, ARID1B, USP16, CHD2, SRCAP, ELP3, KDM4B, MECP2, SUPT6H, BAZ2A, TLK2, ARID1A, MYC, EP300, SMARCC1, HIRA, SUPT5H, BRD9, KAT2B, TRRAP, NSD3, SIN3B, RUVBL2, NSD2, ATXN7L3, SMARCD3, HDAC9, UBE2B, MTA2, CREBBP, KMT2E, KAT5, KDM3B, NCOA1, SMARCC2, RNF20, KDM5C, PRKAA2, ZMYND11, HDAC2, HCFC1, CTR9, LOXL2, HDAC3, NCOA2, DDB1, KDM5A, CTCF, NCOR1, CABIN1, HDAC7, BCOR, BRD4, EPC1, PRMT1, SETDB1, KANSL1, POGZ, RNF40, DNMT1, TP63, TET3, WDR5, EHMT2, PHF20, PRDM2, UHRF2, MED24, SFPQ, TP53, JMJD6, WAC, JARID2, SMARCB1, KMT2C, PSME4, KDM4A, BRD3, HDAC1, CTNNB1, BPTF, KAT2A, BRMS1L, CHD1, HLTF, SMAD4, RTF1, NCOA3, EZH2, ASH1L, SMARCD1, EYA3, RBM14, SETD2, SETD3, TRIM37, KDM5B, KAT7, KDM1A, SCMH1, SMARCA1, PER1, KDM6B, ATRX, PRMT5, EP400, CXXC1, CHD4, CTBP1, BAZ1B, BRPF3, ARID4B, SIN3A, SMARCA5, PBRM1, SAP130, KMT5B, KAT6A, HDAC5, MTF2, MTA1, USP15, KDM3A, CHD7, PRDM6, YEATS2, DOT1L, JMJD1C, PHF2, ARID4A, UBN1, MBD3, NSD1, ASXL1, MAP3K12, RERE, PPP5C, HUWE1, ARID2, RBBP4, MCRS1, CUL4B, SMARCA4, OGT, EHMT1, SMARCA2, SKP1, BAP1, PHF21A, KDM2A, DAPK3, KMT2A, CHD8, KMT2D, DNMT3A, BAG6, BRD1, KAT6B, CARM1, UBR2
Column: 41525_2023_363_MOESM2_ESM.xlsx-Supplementary_Table_6-Unnamed_16; 41525_2023_363_MOESM2_ESM.xlsx-Supplementary_Table_6-Unnamed_17
Caption: We obtained WGS from **1**  Supplementary Tables

Genes (661): NUP214, IFT88, IFT38, CEP20, CAV1, TBC1D17, CHD3, IFT56, CEP76, LZTFL1, HAUS7, CBY3, PTPDC1, EPS15, SYNE2, MYO3B, LAMP1, TEKT3, EXOC5, MYO7A, BNIP2, RUVBL2, PARD6A, UCP3, IFT140, IFT20, CEP97, CNGB1, RPL21, PPEF2, CETN3, FMR1, RP1, DNAI1, HAUS4, PRPH, RGS9BP, TMEM17, DPH1, FOXJ1, NUP205, TBC1D22A, RPL8, TRAPPC10, IFT70A, CDC14B, TMEM138, SPICE1, DVL2, CHEK1, DND1, FBF1, PIK3R4, DYNC1I1, RPL10, EXOC6, ARF4, PTPRK, HEPACAM2, CDH23, RAB11A, OFD1, FLII, RANBP10, ONECUT2, TDRD5, VDAC3, HAUS1, GLIS2, IFT54, IFT52, PTGS1, RPL14, CEP63, GLI1, MCHR1, TTLL11, DNAAF19, LAMA5, HSF1, B9D1, ATP6V1B1, TTLL9, JAZF1, ONECUT1, GMNN, CDH3, CFAP410, ARL2BP, BEST4, PPP1R12A, IFT46, IFT22, NOTCH2, WWTR1, CEP152, NUBP1, DNAAF2, PDE6G, PMFBP1, ENPP2, KIF3C, PHLPP2, TEKT1, ATG14, UNC119B, B9D2, PROM2, DRD5, CDK1, ADCY3, RPL24, TMEM237, TCTN1, TRIP11, STK36, STARD10, MEGF8, RAB3IP, SASS6, GPR161, CRB2, TUBB2A, CDH1, RABL2B, MYO6, CEP70, BBOF1, DNAH3, CEP192, PCDH15, CROCC, CLRN1, RP1L1, DRC7, SPA17, ARFGEF2, BBIP1, NGFR, DPYSL2, NDE1, SSTR3, BBS1, GUCA1C, POMK, IGBP1, SPAG6, NEK1, PAK5, TUBGCP6, DRC4, GSK3B, LRRC61, TBC1D20, CC2D2A, IFT122, VHL, PLK4, KIF7, BBS2, RPL27, SNX10, ATG16L1, DMD, PPP1R9A, CFAP20, EXOC6B, TTLL7, RPL19, EXOC4, TBC1D10A, RPL9, RPL18A, SORD, BEX3, MAP2K1, CTNNB1, CEP19, SLC47A2, SFI1, CDK5RAP2, UBE2B, RSPH10B, BBS4, SLIRP, RSPH1, ALMS1, WDR1, PNLIPRP1, TBC1D1, AHI1, TBC1D30, DYNC2H1, INPP5B, DNAI2, AURKA, MLF1, TTLL1, TBC1D10B, DISC1, DNAH6, ATP2B4, RER1, MCPH1, NPY2R, CEP83, SLC26A6, CETN2, LAMB1, DRD1, TEKT5, RAB1A, PTCH1, NINL, ACTR3, MNS1, CEP89, RANBP3, DRC1, RFX3, POLN, STX3, CEP104, RANBP1, DNAH12, RABEP1, CLN3, PDZD7, TPPP2, VKORC1L1, PDE6B, CNGA2, INHA, RO60, CEP250, PKD1, RPL23A, TUBG2, RPL35, ACTR3C, ODAD3, NEK8, ODAD1, DNAAF6, RPL28, SSX2IP, CNGB3, CLASP2, PKD2L1, CPLANE2, MYO15A, ARL6, IPPK, BBS12, CALCR, UNC119, TTBK2, TTC21B, NAXE, RILPL2, HYDIN, PKD2, JADE1, TBC1D15, RAB11FIP3, GNGT1, RAB8A, EMB, DNAAF1, CEP135, FBXW5, ELMOD3, SLC16A1, RAN, CKAP5, TUBGCP3, GRK3, TBCC, ARHGEF10, AKAP9, CTSH, AK1, PCARE, SUFU, DYNC2I1, EVI5L, IFT43, MAK, TRIM32, BRCA2, USP33, VHLL, BBS9, DVL1, RP2, AK8, RILPL1, RAE1, CETN1, NAPEPLD, RSPH4A, TBC1D9B, USH1C, CEP164, ATP8A2, RPS6, FNBP1L, NUP93, TMEM216, RNF38, CNTLN, CLDN2, IFT80, AK7, DNAH11, CRB3, HYLS1, TSGA10, MAPRE1, FGFR2, CIMAP3, SPATA18, NPHP1, PPP1CA, IQUB, UXT, OCRL, ZMYND10, ADGRV1, MYBL2, IFT172, RABGAP1, KIFAP3, MYB, TUBB2B, ROPN1L, HSPA8, PRKAR2B, ARL3, ABCG5, EYS, HK1, PARD3, WDR11, ODAD2, RAB23, RPGRIP1, STOML3, EXOC3, TBC1D7, TCTN2, CEP290, DNAH10, GLI2, ATG7, TRIM37, TSC1, SLC26A3, HAUS2, GRK5, INTU, DNAL1, KIF3B, SPEF1, PRKN, HTR6, ULK4, KIF19, ACTR3B, NME5, RPL11, DYNC1H1, PKHD1, PACRGL, MAP1LC3B, KNCN, TTLL10, TMEM231, TTLL3, RSPH9, C2CD3, NUP62, MET, TEKT4, NOTCH1, SPTBN5, ATP6V1D, KIF13A, KIAA0586, TTC12, SDCCAG8, RPL30, CPAP, DNALI1, FGF4, SPEF2, BEST2, POC1A, TUBA1C, RSPH3, NEDD1, ZNF423, CCNO, STIL, MERTK, ATG5, ADK, HAUS5, DLL1, SPAG16, KIF9, RPL3, CDC14A, SPAG1, CELSR3, IFT25, SUN1, MYOC, CACNA1F, PAFAH1B1, DRD2, TDRD1, HTT, ARHGEF11, DAW1, RPL4, PLK1, FAM161A, ADCY5, ANK3, CEP162, TBC1D22B, IER2, LCA5, RFX4, STK38L, SGSM3, TEKT2, PIBF1, CEP41, RCSD1, KLC3, CNGA1, RPL13A, CHORDC1, GLI3, PTPN23, RTTN, NME7, CNGA4, LLGL2, RHO, RPL13, SEH1L, SNX15, KIF5C, DNAH7, XPNPEP3, PDE6D, BCAS3, HAUS6, TULP1, NPHP3, CCSAP, USH2A, PCNT, IFT57, RPL6, WDPCP, GNAT1, GUCA1B, NHERF1, CELSR2, RPL10L, KIF27, GALNT11, TRAPPC3, RPL7, IFT74, DRP2, TOPORS, FZD2, WDR35, DRC2, TBC1D2, NPRL2, TBC1D16, SGO1, NUP35, PDE6A, PIK3C3, BBS10, RAB10, FLNC, PKD1L1, TTLL4, CFAP52, ZNF143, FLNA, TTC8, PROM1, TUBA1A, ATP6V0D1, KIFC1, DNAAF5, SSNA1, TUBGCP4, ODF2, ARL13B, TBC1D19, NUP153, MAP1LC3B2, ASL, IFT81, RAB27A, SPAG17, TTLL5, ANO2, TNPO1, KCTD10, AVIL, TBC1D32, INVS, TBC1D2B, IQCB1, ENO4, KIF24, DNAAF4, TTK, CDK20, NEK2, NOTO, GAPDHS, RPGRIP1L, PACRG, EVC2, HAUS8, WDR19, CEP72, CFAP418, ARL2, RPS23, SMO, KIF3A, CFAP100, TSKU, FIBP, MKKS, KIF11, SHANK2, STRC, DYNC2LI1, MAL, NIN, TUBGCP5, DNAH2, CCDC40, KIF17, RPGR, DPCD, ENKUR, FUZ, NDC1, DNAH5, MYRIP, PNMA8B, BBS5, CLASP1, GNAT2, EVC, PCM1, TCTN3, HAP1, SCLT1, ATP2B2, ORC1, NME8, TTLL6, TTC29, TMEM67, DZIP1L, GPR83, TBC1D10C, SAXO6, DNAI4, DNAAF3, CFAP221, BBS7, TRAPPC9, ABLIM3, TUBB3, IRS1, DPP3, IFT27, DYNC1LI1, HNF1B, PKHD1L1, ASAP1, KIF23, VANGL2, NUP37, TBC1D24, HDAC6, SHH, RABL2A, SAC3D1, RPL7A, AJUBA, DCDC2, MKS1, RAB17, CCDC28B, TUBGCP2, XRCC3, TBC1D5, TUBA4A, CBY1, CCDC39, DYNLT1, TBC1D14, DNAH1, NEK4, GNG11, PRKCZ, EFHC1, EXOC3L4, CCNF, PRKCA, RAB8B, GRXCR1, XRCC2, INPP5E, ATXN10, DNAH14, CLPP, KLC2, TRPV4, HNF1A, CEP131, CEP68, NPHP4, PSEN2, DNAAF11, CIMAP1A, CFAP70, AK2, USH1G, E2F4, RAPGEF4, USP6NL, TULP3, SNAP25, WHRN, POC1B, COBL, GSN, CDK2, PSEN1, CCP110, TUBE1, WTIP
Column: 41525_2023_363_MOESM2_ESM.xlsx-Supplementary_Table_6-Unnamed_18
Caption: We obtained WGS from **1**  Supplementary Tables

Genes (666): DISC1, ANK3, IFT81, HSPA8, MNS1, AJUBA, STRC, MYO6, CTNNB1, TCTN3, SDCCAG8, GMNN, GRK5, PCARE, VDAC3, ARHGEF10, RPGR, DYNC2H1, ATXN10, FLII, HNF1B, RAPGEF4, ATP6V1D, TUBA1C, TCTN2, DNAAF3, CEP20, CHEK1, PRKN, USH2A, BBIP1, PMFBP1, NUP93, HAUS6, NPHP3, TTLL5, SNAP25, PKD1, CETN2, TRAPPC9, ELMOD3, NUP62, DNALI1, INPP5B, NPY2R, MAK, WDR1, CEP97, JAZF1, SGSM3, ADCY3, CEP250, ENO4, RSPH9, DZIP1L, KIF24, TRIM32, DND1, TUBA1A, RPL13A, DRC7, DYNC1LI1, TUBB2A, CEP63, CCDC40, ODF2, GLIS2, CBY3, CFAP221, RAB17, DNAAF2, ARL3, TBC1D2B, NDC1, CCP110, DCDC2, RAB3IP, TBC1D5, FBF1, KIF23, PCDH15, ARL2BP, EXOC5, RPS23, ARF4, EXOC4, FNBP1L, RPL10, NEDD1, KIAA0586, SLC47A2, NAXE, RABL2B, DNAI1, FMR1, TMEM138, CLASP2, INVS, CEP41, EXOC6B, SEPTIN7, DNAI2, TNPO1, RPL11, SPTBN5, DAW1, ATG14, SPA17, DNAAF6, ABCG5, GLI3, CFAP418, CALCR, NEK2, RTTN, NDE1, CCDC39, MKKS, TRAPPC3, AURKA, PDE6G, PRPH, RAB11A, JADE1, GNG11, E2F4, CLN3, FZD2, ONECUT1, RABL2A, ONECUT2, SPAG16, TUBGCP5, PSEN2, TTLL3, DNAAF4, GPR83, PDE6A, CCNO, GALNT11, IFT70A, GUCA1C, CEP135, RNF38, DPCD, DNAL1, CDK5RAP2, SPICE1, DPP3, XRCC2, IPPK, CHORDC1, KIF9, RILPL1, SEH1L, RAB27A, RPL23A, CAV1, CRB3, AK8, FAM161A, MAP2K1, RABGAP1, FIBP, TTLL7, DRD2, AK1, TUBA4A, KLC3, CDK1, GUCA1B, GPR161, RPL9, TMEM231, IFT80, LAMP1, RAB23, CIMAP3, OCRL, TBC1D2, RPL7A, IER2, SFI1, TBC1D17, BEST4, CEP19, UBE2B, ATG5, TTLL10, IQCB1, ATP6V1B1, PARD6A, TTC21B, DNAH7, BEST2, KNCN, DNAH2, WDR11, ACTR3C, SGO1, TTBK2, RSPH3, IRS1, RPL30, B9D2, RPL27, RUVBL2, CDH3, TEKT3, HYDIN, UCP3, DNAH1, KIF7, HAUS1, CEP104, DNAH12, DRP2, CNTLN, DMD, PAK5, RANBP10, PTGS1, TCTN1, KIF27, CCNF, GSN, HTR6, CELSR2, BBS5, SMO, INHA, USH1G, MAP1LC3B, TBC1D20, TRIP11, C2CD3, NME8, TEKT1, IFT70B, TBC1D16, IFT74, TBC1D14, TUBE1, IFT54, MYO7A, IFT140, IQUB, DNAH5, WWTR1, STIL, DYNC1H1, LAMA5, NEK8, STX3, GLI2, TBC1D30, RPL28, KIF5C, RP1L1, EPS15, CACNA1F, FBXW5, PDZD7, SSTR3, PRKCA, BBS7, PPP1R9A, SPEF1, SLC26A6, CPAP, EVC2, ULK4, DNAAF19, SUFU, KIF3C, FGF4, AKAP9, CFAP52, PKHD1L1, EXOC6, NOTCH2, BNIP2, EFHC1, CNGB3, SNX10, CFAP410, PTPDC1, KIFC1, PTPRK, ADK, CIMAP1A, AHI1, SHH, TTC29, CDC14A, GNAT2, PRKCZ, PKD2, PNMA8B, TDRD5, KIF3B, PPP1R12A, MYRIP, PPP1CA, ASL, HAUS5, GLI1, FLNA, VHLL, KIF13A, SAXO6, RPL13, TBCC, MAPRE1, SAC3D1, SPATA18, NUP205, NME5, SPAG1, PHLPP2, ZNF143, MLF1, WDR19, RFX3, MYO15A, RER1, TPPP2, CCDC28B, PKD1L1, SLC26A3, NPHP4, CEP70, HAUS7, GSK3B, VHL, PPEF2, SEPTIN2, DNAAF5, SORD, MKS1, CEP68, ASAP1, MYB, EYS, TSKU, CEP164, SPATA7, ATP6V0D1, TULP3, FLNC, XRCC3, RAB8A, SEPTIN12, CPLANE2, DRD5, USP33, DLL1, DNAAF1, TBC1D32, ARL2, TRAPPC10, CBY1, SYNE2, MYOC, GRXCR1, CLDN2, HAUS2, CEP89, POC1B, SHANK2, TDRD1, SNX15, RO60, RPL21, DYNC1I1, DPH1, GRK3, CHD3, NOTO, HAP1, ALMS1, STARD10, BEX3, UNC119B, GAPDHS, TUBGCP6, ATG16L1, HYLS1, IFT122, TBC1D1, IFT57, ADGRV1, SPAG17, HEPACAM2, KLC2, NME7, MAL, COBL, INTU, BBS12, PROM2, SCLT1, HDAC6, CETN1, TBC1D10A, KCTD10, STOML3, ADCY5, FOXJ1, NUP153, PAFAH1B1, SSX2IP, PACRG, TSC1, DNAH6, DPYSL2, CEP76, TTLL1, OFD1, ABLIM3, RPL3, RAB8B, IGBP1, MYBL2, DVL1, GNAT1, CFAP20, TBC1D10C, TUBB2B, CCSAP, HTT, STK38L, WDPCP, RPL18A, TUBG2, DNAH14, PDE6B, MCPH1, NHERF1, TMEM17, RPL8, CFAP100, IFT20, PROM1, WDR35, KIF17, LCA5, TBC1D10B, PACRGL, ORC1, PIK3R4, CNGB1, DYNC2LI1, TTK, CTSH, TOPORS, ODAD2, RPL4, EVC, ENPP2, FUZ, ATP2B2, TUBB3, PNLIPRP1, TULP1, UNC119, TUBGCP2, NAPEPLD, PLK4, PTPN23, SEPTIN6, CDK2, RABEP1, INPP5E, PTCH1, KIFAP3, CNGA4, RP1, LRRC61, PIBF1, IFT88, RSPH1, LAMB1, MAP1LC3B2, CDH1, TRIM37, PKHD1, RPL19, TUBGCP4, BBS9, VKORC1L1, TTC8, RANBP3, PRKAR2B, TEKT5, HAUS8, WTIP, ARL6, EXOC3, NEK1, DYNC2I1, SASS6, LZTFL1, SLC16A1, RAN, HSF1, IFT25, DRD1, ZNF423, BRCA2, DRC1, IFT22, IFT27, XPNPEP3, SPAG6, BBS1, BBS2, RAB10, RPL14, RP2, CDK20, RPL6, IFT46, DNAH11, KIF3A, ODAD1, RANBP1, POLN, RSPH10B, RGS9BP, TTLL4, IFT43, NUP37, VANGL2, NUP35, RAB11FIP3, BBS10, KIF19, KIF11, TTLL9, CDH23, POMK, TEKT4, AK7, RPGRIP1L, MEGF8, TRPV4, TMEM237, EMB, CLASP1, HAUS4, DRC2, NUP214, ARL13B, CEP192, MCHR1, BBOF1, AVIL, RPS6, USH1C, MYO3B, UXT, CRB2, CEP83, TSGA10, DRC4, DNAH10, IFT52, RPGRIP1, RHO, CC2D2A, ZMYND10, ARFGEF2, RPL10L, PKD2L1, CEP290, BBS4, CEP131, SUN1, RPL35, SLIRP, NPHP1, ATG7, IFT56, ACTR3, TBC1D9B, TTC12, CEP152, PARD3, WHRN, SSNA1, RSPH4A, TMEM216, ATP8A2, CLPP, NGFR, TBC1D19, CELSR3, ENKUR, HK1, CFAP70, RFX4, DNAI4, RPL7, EVI5L, B9D1, HNF1A, CLRN1, PSEN1, TBC1D24, TBC1D15, TBC1D22A, POC1A, TEKT2, DNAAF11, TBC1D22B, TTLL6, TTLL11, NINL, CKAP5, MET, SPEF2, CETN3, RCSD1, CDC14B, PDE6D, TMEM67, RILPL2, AK2, RPL24, PLK1, NOTCH1, CNGA2, EXOC3L4, BCAS3, RAB1A, ANO2, GNGT1, CEP72, ROPN1L, PCM1, CEP162, NPRL2, CNGA1, IFT38, ARHGEF11, NEK4, PCNT, PIK3C3, IFT172, NUBP1, MERTK, CROCC, ODAD3, TUBGCP3, STK36, DNAH3, ACTR3B, FGFR2, DYNLT1, DVL2, RAE1, USP6NL, ATP2B4, NIN, LLGL2
Column: 41525_2023_363_MOESM2_ESM.xlsx-Supplementary_Table_6-Unnamed_19
Caption: We obtained WGS from **1**  Supplementary Tables

Genes (298): RAB11A, MYO7A, EVC, NEK4, TPPP2, CNGA4, VHL, EVC2, SUFU, ALMS1, TOPORS, IFT52, LCA5, PKHD1, EXOC6, PDZD7, EXOC6B, PLK1, BBS10, ARL13B, IFT172, NEK8, CROCC, RAB3IP, PACRG, TTLL6, GLI1, SNAP25, STOML3, DNAAF3, ORC1, TTLL9, TUBB2B, TEKT2, TUBA1C, PAFAH1B1, CEP135, CEP164, HAP1, ROPN1L, WHRN, TTC12, KIF3B, SPAG6, RP1, CTNNB1, NIN, SASS6, DRD1, DNAAF1, RPGRIP1, CCDC28B, PIBF1, NPHP1, POMK, ZNF423, MNS1, PTCH1, ULK4, MAL, PCDH15, XPNPEP3, PKD2, INTU, MAPRE1, RPGR, CEP97, IFT43, NUP93, TUBGCP6, MAK, TBC1D7, TEKT4, TMEM237, CFAP100, RANBP1, USH1C, BBS7, POC1A, EXOC5, VDAC3, TRAPPC10, SPEF2, ODAD1, STK36, DNAAF11, PCM1, IFT38, CFAP418, DNAI4, IFT70A, RAB17, GLIS2, NUP37, B9D2, PARD6A, SLC47A2, CCDC40, TULP3, RILPL1, TTBK2, EFHC1, BBS4, DNAH11, CCP110, RFX3, TUBGCP2, IFT88, RAB23, DCDC2, TCTN3, DYNLT1, TNPO1, GLI3, MLF1, TUBGCP4, DVL1, CLDN2, DRD5, KIF3A, PTPDC1, IFT74, SHH, NEK1, DYNC2H1, CC2D2A, CEP83, B9D1, LZTFL1, RAB8A, RSPH4A, AK8, BBS2, BBS1, DRC1, NEK2, MKKS, STK38L, PDE6D, OCRL, USH2A, AHI1, CEP20, OFD1, ARF4, DPCD, MKS1, ASAP1, IFT20, SSNA1, IFT27, TCTN1, GSK3B, DNAH10, IFT81, DNAH2, CEP104, AK7, TUBGCP3, DNAAF5, BBS5, RSPH9, CNGA2, TTC29, ARL6, NME7, HTR6, TMEM67, TRIM32, TTK, HYDIN, DNAH1, NPHP3, KIF3C, IFT80, RSPH3, IQCB1, SDCCAG8, PKD1, TMEM138, NOTO, DRD2, TULP1, IFT122, FOXJ1, RAB11FIP3, SNX10, CRB3, TCTN2, ODF2, IFT54, KIF7, CEP250, SAXO6, IFT56, DNAI2, PKD1L1, DNAI1, RAN, SYNE2, TMEM231, NPHP4, NINL, RP2, SMO, TUBA4A, TUBE1, GPR161, CEP131, TUBA1A, HTT, WDR19, KIF17, WDR35, NUP62, DYNC2I1, ARL3, RSPH1, TRIP11, DNAAF2, TBC1D30, USH1G, JADE1, WDPCP, DNALI1, RILPL2, IFT25, CEP290, SPAG16, DPYSL2, SSTR3, TRAPPC9, HYLS1, STIL, FAM161A, NME5, PCARE, GLI2, DNAH6, INVS, TUBB2A, CEP72, DNAH5, TRAPPC3, PARD3, FUZ, NUP35, BBS9, SPA17, C2CD3, ATXN10, KIF24, DISC1, IFT140, KIF27, IFT57, KIF19, DNAL1, DNAAF4, HNF1B, SCLT1, CEP41, ADCY3, HSPA8, CDH23, NGFR, CNGB1, CCDC39, SPAG17, CEP89, TTC21B, IFT22, NUP214, INPP5E, IFT46, TTLL3, TUBB3, DRC4, BBS12, STX3, CFAP410, RTTN, MCHR1, TEKT5, FBF1, DNAAF19, TTC8, MYO15A, CPAP, RPGRIP1L, EXOC4, NME8, TMEM216, TUBGCP5, ADGRV1, EXOC3, FLNA, CBY1
Column: 41525_2023_363_MOESM2_ESM.xlsx-Supplementary_Table_6-Unnamed_20
Caption: We obtained WGS from **1**  Supplementary Tables

Genes (301): EXOC6B, CFAP418, NOTO, KIF24, LZTFL1, RAB3IP, TULP3, NME8, TMEM67, HYLS1, TULP1, INPP5E, NEK1, SCLT1, DNAAF3, SUFU, TUBB3, SEPTIN2, GLI3, DNAH11, BBS10, TTBK2, SDCCAG8, ADCY3, NEK8, RSPH3, STK36, CEP89, PTPDC1, ASAP1, MCHR1, CEP41, ULK4, TUBGCP2, IFT81, CFAP100, SYNE2, ORC1, DNAH5, PKD1, XPNPEP3, DNAI1, SSTR3, CEP83, FUZ, CEP104, AHI1, MKS1, DRD1, RP2, ARL3, EVC2, FOXJ1, HTT, IFT88, GLI1, KIF19, PAFAH1B1, TTC8, IFT172, TUBA1C, TUBGCP6, BBS4, B9D2, RAB8A, RAB11A, SASS6, RPGR, NGFR, B9D1, CCDC40, TUBGCP5, RPGRIP1, RPGRIP1L, IFT122, TRAPPC3, SLC47A2, KIF27, CRB3, TRIM32, IFT54, CFAP410, CNGA2, DRD5, DNAL1, TTC12, IFT43, PDZD7, USH1C, TMEM216, RILPL1, ATXN10, DVL1, RAB11FIP3, DYNC2H1, CEP164, BBS9, VDAC3, HAP1, KIF3A, PKHD1, STIL, ODAD1, TCTN3, ARL6, WDR35, SPAG17, NEK2, CCDC28B, IFT46, VHL, RAB23, NUP93, WDR19, FBF1, INVS, CDH23, IFT140, IFT80, MYO7A, IFT27, EVC, HSPA8, TMEM138, CEP135, DYNLT1, DISC1, HYDIN, IFT74, IFT70A, TUBA1A, NUP35, DNAI2, RSPH9, TBC1D30, TMEM237, STK38L, IFT38, TEKT2, CCDC39, PLK1, TUBB2B, TEKT4, CNGB1, USH1G, CEP290, IFT25, EXOC4, TRAPPC10, DNALI1, CCP110, STX3, NUP37, IFT22, WDPCP, GSK3B, SPAG16, NIN, DNAH1, DNAAF2, IQCB1, SPAG6, DNAH2, RANBP1, CNGA4, JADE1, SHH, TPPP2, RTTN, DPCD, IFT20, SPATA7, MAPRE1, ARL13B, CEP131, DNAH10, EXOC3, CROCC, DRC1, MKKS, BBS2, RAB17, AK7, TOPORS, TNPO1, RILPL2, EXOC5, PDE6D, TUBA4A, SNX10, AK8, TUBB2A, DYNC2I1, DNAH6, PTCH1, TUBE1, SPA17, SPEF2, PIBF1, HNF1B, MAK, SMO, CEP20, OCRL, SNAP25, IFT57, NUP214, LCA5, PKD2, CEP72, OFD1, GLIS2, CTNNB1, FAM161A, CBY1, TTK, DNAAF19, DNAAF11, POC1A, RSPH4A, PACRG, MYO15A, ROPN1L, SAXO6, KIF17, NME5, DNAAF4, TCTN1, NPHP4, TEKT5, SSNA1, NME7, NEK4, WHRN, TTC29, CLDN2, PCDH15, MNS1, INTU, ZNF423, TUBGCP3, IFT70B, RSPH1, STOML3, CC2D2A, TUBGCP4, CEP250, PARD6A, POMK, MLF1, TTLL6, TRIP11, TCTN2, DPYSL2, DNAI4, BBS5, BBS12, RP1, EXOC6, IFT52, ARF4, DNAAF1, KIF7, TTC21B, GPR161, DRC4, PARD3, KIF3B, RAN, GLI2, RFX3, BBS7, NPHP3, NUP62, KIF3C, BBS1, DRD2, TMEM231, C2CD3, SEPTIN7, PCARE, TRAPPC9, ODF2, FLNA, CPAP, NINL, PKD1L1, MAL, DCDC2, ADGRV1, PCM1, ALMS1, EFHC1, TTLL3, IFT56, CEP97, NPHP1, USH2A, DNAAF5, TTLL9, HTR6
Column: 41525_2023_363_MOESM2_ESM.xlsx-Supplementary_Table_6-Unnamed_21
Caption: We obtained WGS from **1**  Supplementary Tables

Genes (427): PROCR, PHYKPL, ACAN, PRKCA, GLG1, CAPN3, MERTK, OPTC, ATP1B1, SELP, COL11A2, TRAPPC4, SLC3A2, COL4A6, AGRN, COL20A1, IGLL1, PTPN11, ADAMTS18, MATN1, OLR1, ITGB8, DOK2, F2, COL23A1, TLL1, TGFBR2, LAMA4, VTN, P4HA3, LRP4, COL5A1, NEDD4L, ESAM, FMOD, TMPRSS6, PIK3R2, KLK7, FBLN5, COL5A2, A2M, CD74, ITGA7, PARD6A, MMP14, MMP10, TNN, PPIL2, CD47, CD44, PIK3CA, COL3A1, PSG3, CAPN8, MAG, CD84, LTBP3, INPP5D, LTBP1, SIRPA, SMAD3, FGA, PSG11, NCSTN, CEACAM5, ITGB1, SLC16A1, TGFBR1, ADAMTS4, TNFRSF10A, ADAMTS14, PLOD3, LOXL2, ELN, HSPG2, MATN4, LOXL1, CAPN14, COL14A1, PSG4, COL25A1, KLK2, SMURF1, CTSK, COL6A1, COL11A1, HRAS, BMP2, MMP9, COLGALT1, ITGAM, VPREB3, NCAM1, KRAS, COL16A1, COL19A1, MMP25, CAPN13, ITGA6, PPP1R15A, COL9A3, ICAM4, CAPN1, SERPINE1, GRB2, PLCG1, FGF2, TEK, ADAMTS8, NID2, CD99, PARD3, MMP8, LTBP4, TREM1, SDC1, COL4A1, ITGAX, CAPN2, SMAD7, ELANE, LAMC2, CAPN15, MIF, ADAM8, CBL, COL10A1, SCUBE3, PPP1CC, PPP1CB, PPIB, CEACAM1, ADAM19, COL4A4, PROS1, COL9A2, ITGB4, PLG, CD58, COL6A5, ADAMTS5, COLGALT2, PIK3CB, YES1, GDF5, COL1A2, PPP1CA, VCAN, FN1, CTSG, SLC16A3, COL8A2, TNFRSF10B, CEACAM3, VCAM1, PSG9, LAMA3, FBLN1, ICAM2, LCK, PLOD2, CD99L2, COL18A1, ADAM10, COL2A1, SDC2, BSG, COL15A1, COL27A1, SMAD4, UBA52, P4HB, CAPN10, COL22A1, FCAMR, LAMC1, COL8A1, FYN, PLOD1, IBSP, CAV1, ADAMTS9, BAMBI, ADAMTS1, TGFB3, TNC, LAMB1, MMP17, PIK3R1, LUM, CTSV, NTN4, CAPN9, VPREB1, SPP1, CAPNS1, CD151, KLKB1, COL17A1, RPS27A, DDR2, COL6A2, THBS1, CAPN12, GYPC, CAPN5, ADAM9, COL1A1, ITGAL, DMP1, MMP15, CEACAM8, CXADR, MMP1, ITGB7, CD48, PXDN, CTSL, GRB7, MMP20, FGB, ZFYVE9, ADAMTS16, SCUBE1, NCAN, CTSS, LAMA5, ITGA2, GRB14, P4HA1, BMP1, PSG5, ITGA10, CTSD, PICK1, SDC4, SELE, GYPB, SELPLG, LOXL4, MMP19, SLC7A9, SLC16A8, NID1, BGN, STUB1, MFAP4, COL12A1, CAPN6, PTPN6, MMP2, CEACAM6, LAMB2, SPN, COL9A1, SMURF2, SLC7A7, CAPNS2, PROC, TIMP2, SLC7A5, UBE2M, MFAP5, TNFRSF10D, LOX, PDGFA, CMA1, SOS1, GPC1, PDGFB, NEDD8, ADAM12, FBLN2, CDH1, ITGAD, SLC7A10, TNXB, PSG6, PSG2, PPIA, SLC7A8, FBN2, CTRB1, MMP13, TTR, PSEN1, ATP1B2, MMP16, PTPRS, FBN3, COL24A1, PRSS1, ITGB5, MFAP2, LYN, APOB, CASP3, LAMA1, USP15, FBN1, PCOLCE, DSPP, DST, TLL2, TNR, THBD, MMP24, SDC3, CGN, ICAM3, COL26A1, CASK, LAMA2, FGG, PRKCZ, CAPN7, P4HA2, FKBP1A, LTBP2, PLEC, PSG1, COL4A5, SMAD2, DAG1, ADAM15, TIMP1, ITGA1, ITGB3, L1CAM, MMP7, HAPLN1, MADCAM1, GYPA, TSPAN7, UCHL5, CTRB2, ITGA4, LAMC3, DDR1, SPARC, COL4A3, GP6, TGFB2, SRC, ATP1B3, RHOA, PSG7, JAM2, ADAM17, MMP3, COL13A1, ADAMTS2, SIRPG, UBB, ITGAE, SELL, MTMR4, ITGA9, EFEMP1, COL28A1, ANGPT4, MMP11, KDR, COMP, ITGB2, ITGAV, NRXN1, COL4A2, ARHGEF18, PMEPA1, SLC7A11, XPO1, COL21A1, STRAP, ADAMTS3, ASPN, CTSB, ANGPT2, MFAP1, F11R, MUSK, GAS6, FURIN, TPSAB1, JAM3, LOXL3, BMP10, PSG8, CRTAP, ACTN1, ITGA8, LAMB3, ANGPT1, FCER1G, SH3PXD2A, BCAN, DCN, ITGA3, ITGB6, ITGA2B, HTRA1, ITGA5, EPCAM, CD244, BMP4, ICAM1, BMP7, DMD, COL6A6, SHC1, SERPINH1, TGFB1, MATN3, MFAP3, ICAM5, COL5A3, SLC7A6, EFEMP2, UBC, MMP12, COL6A3, CD177, ITGA11, CAPN11, COL7A1, NRAS, CD2
Column: 41525_2023_363_MOESM2_ESM.xlsx-Supplementary_Table_6-Unnamed_22; 41525_2023_363_MOESM2_ESM.xlsx-Supplementary_Table_6-Unnamed_23
Caption: We obtained WGS from **1**  Supplementary Tables

Genes (296): PSMB3, PIP5K1B, H2AC14, SMARCA4, GSK3B, GNG8, VPS29, PSME1, H2AC20, UBB, FZD6, CSNK2B, TCF7L1, DKK4, FZD1, AP2A2, CAV1, SNX3, FZD5, H2AC4, CTBP1, KREMEN2, H2BC15, AMER1, SOX7, RAC2, SOX6, PSMA2, LEO1, SOX17, RBX1, H3C15, PSMD9, TMED5, RAC3, AGO3, TCF7L2, H2AX, GNG7, WNT9B, SMURF1, PRKCA, UBC, RYK, GNG2, H2BC12, PDE6A, H4C1, WNT5A, H2BC14, MOV10, H2BC5, SMURF2, SOX13, PSMD5, DVL1, ZNRF3, GNGT2, TCF7, TLE2, ITPR1, LGR4, RNF146, GNG13, WNT8B, SOX4, PSMD11, TNKS, H3-4, NFATC1, PSME3, PPP2CB, PSMD12, AP2S1, UBA52, CHD8, RPS27A, H2AC18, PPP2R5E, CSNK2A1, GNB3, ITPR3, AP2A1, WNT10B, SFRP2, PFN1, CLTC, H2AC7, WNT3A, PDE6B, TLE5, CLTA, PPP3CB, H2BC12L, TLE1, KREMEN1, WNT10A, TLE4, GNB2, PSMD10, VANGL2, H2AZ1, CUL3, PSMD8, AGO2, PSMB7, XIAP, H2BC21, CUL1, PSMB8, PSMC6, RNF43, PSMC5, PSMB2, CAMK2A, USP8, RSPO1, DKK1, PSMB10, RBBP5, HECW1, WNT2B, LRP6, ASH2L, WNT16, PSMA1, PSMD2, GNG3, CTNNB1, PSMB6, GNB4, PSMC3, PRICKLE1, PSMD3, GNG12, SEM1, SKP1, PPP2R5C, WNT4, PSMC2, FZD8, PLCB2, CALM1, GNG5, GNAO1, RUNX3, WNT11, AP2B1, CCDC88C, AKT2, WLS, PARD6A, PYGO1, CSNK2A2, H2BC17, DVL3, KMT2D, KLHL12, PSMD6, RHOA, TNRC6C, RAC1, SRY, CBY1, DACT1, ARRB2, CSNK1A1, FZD2, H2BC13, PYGO2, PSMB4, MAP3K7, AGO1, PSMA4, CLTB, SOX9, VPS35, WNT9A, CDC73, PRKCG, PLCB3, WNT8A, PSMA7, CSNK1E, RUVBL1, EP300, PSME4, YWHAZ, FZD7, NLK, PSME2, MEN1, AXIN1, PDE6G, SOX2, LRP5, PSMA5, H2BC11, PSMA3, WNT3, WNT2, GNG11, PPP2R1A, PPP3CA, VPS26A, GNGT1, PSMF1, GNG4, ROR2, TERT, SOX3, PRKG1, TNRC6B, DKK2, FRAT1, H2BC26, SCRIB, DAAM1, PPP3R1, LGR5, PSMC4, TLE3, ITPR2, H2BC9, H2BC3, AKT1, GNB5, PSMD4, AGO4, PPP2CA, PPP2R5A, RSPO4, H2AB1, TRRAP, SFRP1, PSMB9, WNT1, PSMD13, SOST, CREBBP, RSPO3, WNT5B, PSMC1, LGR6, PLCB1, GNAT2, BTRC, H2AJ, PSMB5, H2AZ2, PPP2R5D, BCL9, PRKCB, PSMD7, PRKG2, TNRC6A, PSMD14, FZD3, PSMA6, RSPO2, H2AC6, AP2M1, XPO1, MYC, KAT5, WNT6, PPP2R5B, PSMB1, WNT7B, HDAC1, CSNK1G2, ROR1, USP34, FRAT2, H2BC1, TNKS2, WNT7A, H3-3A, GNB1, AXIN2, H3C1, PSMD1, WIF1, PSMA8, PPP2R1B, PORCN, PSMB11, CTNNBIP1, GNG10, BCL9L, LEF1, APC, DVL2, CXXC4, FZD4, CTBP2
Column: 41525_2023_363_MOESM2_ESM.xlsx-Supplementary_Table_6-Unnamed_24
Caption: We obtained WGS from **1**  Supplementary Tables

Genes (296): SOX9, H2AJ, ITPR2, FZD6, WNT9A, H3C1, RAC1, AGO3, AP2A2, SKP1, PSMB11, H2AC14, DKK2, ITPR1, PPP2R5B, PSME3, PSMA7, H2BC21, VPS29, WNT7A, PSMB8, KMT2D, GNB3, PFN1, TMED5, TLE1, ARRB2, PPP2CA, CBY1, TNRC6B, DVL3, GNB2, FRAT2, VANGL2, GNG4, GNG2, KREMEN2, WNT9B, DVL2, CAV1, RUVBL1, UBC, FZD8, USP8, WNT16, RSPO1, RAC2, TNRC6C, PSMA1, AP2S1, ITPR3, LGR6, TNKS, TCF7L1, BCL9L, GNG11, CUL1, GNB5, PSMB5, H4C1, MOV10, SMARCA4, PPP2R5D, LEF1, MEN1, WNT10B, PYGO2, SOX13, GNG13, CSNK2B, GNB1, CDC73, PSMD4, PSMA5, H2BC17, H2BC13, PPP2R1A, RSPO2, FRAT1, CLTA, SOST, ZNRF3, KLHL12, LRP5, PSMB9, TERT, H3C15, SOX17, PSMB6, TLE5, PIP5K1B, WNT1, H2BC4, PSMB2, SMURF1, GNG12, GNB4, WNT2, GNG7, PRKCA, ASH2L, PSMC5, H2BC12L, PSMD2, RSPO4, SOX7, TLE3, PSMD5, PRKG2, WNT8B, PYGO1, AP2A1, WNT3, WNT2B, CLTB, KAT5, AKT2, VPS35, PSMD14, PLCB1, CHD8, PSMC1, VPS26A, GNG10, H2BC14, TCF7L2, NFATC1, RBBP5, AXIN1, CAMK2A, GNGT2, FZD7, PSMD1, XIAP, TRRAP, PPP2R1B, PDE6B, CSNK2A2, SMURF2, KREMEN1, H2BC3, PRKCB, CCDC88C, BTRC, H2AZ2, PPP2CB, AGO4, GNAT2, ROR2, PSMF1, PSMA3, CTNNBIP1, CSNK1A1, CSNK1G2, PPP2R5E, FZD4, GSK3B, PSMA8, PSMC2, PSMB1, RAC3, PRKCG, PSME1, SEM1, PPP3CB, PPP2R5A, H2AX, PPP2R5C, PLCB2, H2AC7, RBX1, H3-3A, DACT1, PSMD7, BCL9, CTBP2, GNGT1, WNT5A, H2BC26, FZD5, RUNX3, PDE6A, GNG3, H2BC9, PSMA4, DKK4, CREBBP, RHOA, H2AC4, PSMB4, SOX4, PSME4, FZD3, CSNK2A1, DAAM1, SFRP2, WNT10A, EP300, PSMC6, TNKS2, TNRC6A, DKK1, CALM1, ROR1, WNT4, APC, H2AB1, PSMD9, H2BC11, GNG5, CSNK1E, PSMA6, RSPO3, PSMB7, PPP3R1, CUL3, PSMA2, WNT6, XPO1, PARD6A, RPS27A, FZD1, PSMD11, USP34, GNG8, CLTC, PORCN, FZD2, AP2B1, H2BC12, LGR5, PRICKLE1, PPP3CA, SOX6, PSMD10, WIF1, SOX3, PSMB3, H2BC15, SFRP1, SOX2, PSMC4, SCRIB, GNAO1, PSMD6, LGR4, AP2M1, LRP6, WNT3A, PDE6G, HDAC1, TLE4, HECW1, WNT8A, H2AC6, H2AC20, AKT1, WNT5B, H2AZ1, PSMD12, UBA52, NLK, RNF43, WNT7B, PSMD8, MAP3K7, CXXC4, WNT11, AXIN2, WLS, RNF146, CTBP1, H3-4, PRKG1, TLE2, RYK, DVL1, TCF7, PLCB3, UBB, CTNNB1, PSME2, SNX3, YWHAZ, SRY, H2BC1, H2BC5, PSMD13, AGO2, AGO1, PSMB10, PSMC3, MYC, AMER1, LEO1, PSMD3
Column: 41525_2023_363_MOESM2_ESM.xlsx-Supplementary_Table_6-Unnamed_25
Caption: We obtained WGS from **1**  Supplementary Tables

Genes (116): EFCAB6, TTLL6, CAPN8, TBATA, OGDHL, ODAD3, RIBC1, LRTOMT, CFAP73, DCDC2B, TBC1D32, APOB, DRC9, SPATA17, SPACA9, CCDC13, CFAP52, ANKEF1, EFHC2, ERCC8, KIF17, SPATA18, ELF3, CFAP210, DRC3, AK9, SLC14A1, ZBBX, HYDIN, CAPSL, TPPP3, KIF6, ISG15, RSPH14, DAW1, SPAG6, ODAD1, ZC2HC1C, PAX8, CFAP251, CCDC181, MFAP4, CCDC57, AK7, DNAI3, EFHC1, SPEF2, FBXO36, CFAP58, DNAAF3, SLC14A2, RERG, MORN3, DRC1, CFAP144, IQCH, DNAI4, GMNC, CFAP91, LRP2BP, TMEM107, CCDC39, IFT172, DRC2, KATNAL2, DNAI1, PIH1D2, SPAG17, CFAP57, ARMH1, DNAAF19, RD3, MPC2, ENKUR, ULK4, STK33, CYB5D1, FAM228A, TEKT1, RSPH3, ODAD2, CFAP43, CAPS, EFHB, TEKT4, SPEF1, DNAH7, CFAP65, HDHD3, CFAP77, FKBP5, PDLIM2, LRRC71, LRRIQ1, ENO4, DNAAF6, AK8, SESN1, ATF5, GJA9, CFAP45, DNAI7, SPA17, LRRC34, WDR27, NEK8, TTC12, GFPT1, CFAP157, IQUB, PPP1R42, NME5, ZMYND10, DNAAF1, ECT2L, CCDC170
Column: 41525_2023_363_MOESM2_ESM.xlsx-Supplementary_Table_6-Unnamed_26
Caption: We obtained WGS from **1**  Supplementary Tables

Genes (116): SPEF1, IQCH, CFAP52, IFT172, SESN1, CCDC39, IQUB, TTLL6, MPC2, ODAD2, EFHC2, CCDC13, DNAAF3, DNAI4, SPAG6, SPATA17, SLC14A1, LRRIQ1, ZMYND10, RSPH3, ISG15, PAX8, HDHD3, CFAP45, FKBP5, MFAP4, KIF6, CFAP43, RIBC1, PPP1R42, ELF3, APOB, ECT2L, HYDIN, CFAP210, CAPS, RERG, LRRC71, TEKT1, AK9, PDLIM2, OGDHL, AK7, WDR27, EFHB, DNAI3, DNAH7, DNAAF1, DRC1, DRC3, CFAP57, EFHC1, CYB5D1, ODAD1, ANKEF1, ZBBX, FAM228A, DCDC2B, NME5, LRRC34, RSPH14, SPEF2, GFPT1, CFAP91, TEKT4, SPATA18, CFAP58, EFCAB6, CFAP144, ERCC8, CFAP65, CFAP73, ENKUR, SPACA9, RD3, LRRC51, CFAP251, ATF5, GMNC, KATNAL2, MORN3, STK33, KIF17, CFAP77, ZC2HC1C, ENO4, AK8, FBXO36, DNAI7, SLC14A2, TPPP3, CCDC57, CCDC181, NEK8, CCDC170, ODAD3, CFAP157, TTC12, TMEM107, ULK4, DNAAF6, DAW1, DRC2, DNAAF19, PIH1D2, GJA9, CAPSL, SPAG17, CAPN8, DRC9, TBC1D32, DNAI1, SPA17, ARMH1, TBATA, LRP2BP
Column: 41525_2023_363_MOESM2_ESM.xlsx-Supplementary_Table_6-Unnamed_27
Caption: We obtained WGS from **1**  Supplementary Tables

Genes (149): PSMA4, PSME1, PTCH1, PSMD3, VCP, DRC4, EVC, GLI3, PSMA6, PSMB11, ADCY3, SMO, OS9, SYVN1, PSMD8, PSMB3, PRKAR2A, ITCH, KIF3A, GRK2, CUL3, PRKAR1A, CDON, MKS1, TUBA3D, IFT57, PSMC5, SHH, DZIP1, P4HB, WDR35, SEL1L, SMURF2, SKP1, IFT172, ADCY5, IFT140, ADAM17, ADCY9, GAS1, PSMA1, IHH, TTC21B, PSMD6, NUMB, ERLEC1, PRKACB, ULK3, SUFU, IQCE, ADCY2, PSMB9, PSMC4, INTU, NOTUM, GLI2, ADCY7, PSMD7, PSMD11, PSMD14, IFT122, TUBB6, PSME4, SEM1, PSMA3, CSNK1A1, RPS27A, PSMA7, HHAT, DHH, PSMD10, PSMD2, TULP3, PSMB1, UBB, TUBA1B, TUBA1A, ADCY8, RPGRIP1L, PSMB6, PSMB8, TUBB4A, SMURF1, PSMD9, TUBA1C, BTRC, PSMB2, PSMD13, PSME3, PSMA8, HHIP, IFT88, PSMD4, SPOPL, PSMB7, TUBB4B, ARRB1, PSMC3, ADCY1, PSMD5, DERL2, TUBB1, PSME2, PRKAR1B, UBC, PSMB10, ADCY10, PSMD1, PSMC2, ARRB2, SPOP, GNAS, PSMD12, PSMC1, TUBA4A, IFT52, TUBB2A, WDR19, ADCY6, CUL1, EVC2, PRKACA, DISP2, FUZ, PSMA5, TUBA3C, GPR161, PSMA2, PSMB5, DYNC2H1, GSK3B, SCUBE2, PSMC6, OFD1, EFCAB7, TUBB2B, KIF7, ADCY4, CDC73, PSMB4, PRKAR2B, GPC5, GLI1, RBX1, BOC, PRKACG, UBA52, PSMF1, TUBB3
Column: 41525_2023_363_MOESM2_ESM.xlsx-Supplementary_Table_6-Unnamed_28; 41525_2023_363_MOESM2_ESM.xlsx-Supplementary_Table_6-Unnamed_29
Caption: We obtained WGS from **1**  Supplementary Tables

Genes (129): H2BC21, ST3GAL4, H2BC14, TNRC6A, JAG2, CCNC, NUMB, KAT2B, AGO3, H2BC13, NCOR1, H2AZ2, RUNX3, H2AX, LFNG, KAT2A, UBC, ARRB1, HDAC8, NCOR2, MYC, DTX2, H2AC4, CUL1, MFNG, HIF1A, HDAC2, NCSTN, HES5, ADAM17, NOTCH4, DLK1, E2F3, HDAC7, DNER, PSENEN, HDAC1, E2F1, NEURL1B, RUNX1, ITCH, TFDP2, JAG1, EP300, UBA52, CNTN1, HEY1, H2BC3, RFNG, SIRT6, H2AZ1, CDK8, H2AB1, MAML1, TLE4, H2BC17, DLL1, H2AC14, HDAC6, APH1A, H2BC1, TBL1X, MAML3, TLE3, H2BC12, H2BC15, CCND1, H2AJ, NOTCH3, NEURL1, HEYL, POGLUT1, HES1, H3C1, DLL4, ADAM10, HDAC3, MIB2, AGO4, HEY2, FURIN, H2BC9, AGO1, H2BC26, APH1B, HDAC9, DTX4, TLE2, TNRC6B, HDAC5, TP53, HDAC4, SNW1, MIB1, NOTCH1, HDAC11, TFDP1, POFUT1, ELF3, AGO2, MAMLD1, FBXW7, TNRC6C, HDAC10, H2AC20, MOV10, ARRB2, CREBBP, MAML2, H2BC5, H2BC11, TBL1XR1, ST3GAL6, PSEN1, TLE1, SKP1, RPS27A, NOTCH2, UBB, H4C1, H2AC6, B4GALT1, H3-3A, H2AC7, RBX1, PSEN2, ST3GAL3, DTX1, PRKCI
Column: 41525_2023_363_MOESM2_ESM.xlsx-Supplementary_Table_6-Unnamed_30
Caption: We obtained WGS from **1**  Supplementary Tables

Paper: PMC10354062 (part 4 of 6)
